Paper: PMC4120679
Source: Rummagene, which extracts columns of genes from supplementary tables. Genes are given as human symbols even where the study used another organism, and not in the table's order.

Column: fgene-05-00265.nxml--PD-associated_proteins
Caption: PD-associated proteins involved in Mn-induced toxicity ( Table **2**)  PD-associated proteins involved in Mn-induced toxicityATP13A2DATParkinDJ-1α-synucleinUCH-L1NURR1PINK1LRRK2
Genes (6): ATP13A2, LRRK2, NR4A2, PARK7, PINK1, SLC6A3
